Paper: PMC9865376
Source: Rummagene, which extracts columns of genes from supplementary tables. Genes are given as human symbols even where the study used another organism, and not in the table's order.

Column: ijms-24-01221.nxml--Gene
Caption: KLF4 and the housekeeping gene GAPDH. Sequences of the primers used are shown in **Table 1**  Sequence of primers used in PCR studiesESR1ESR2GREB1CCL2IL-6IL-8SNAILSLUGTWIST1N-CadVIMENTINc-MYCKLF4SOX2GAPDH
Genes (11): SOX2, IL6, KLF4, CCL2, ESR1, TWIST1, GREB1, SNAI1, GAPDH, ESR2, SNAI2
